Paper: PMC6775812
Gene lists read by software from the paper's tables and supplementary files (Rummagene). Names were converted to human gene symbols, whatever the organism studied; row order is not kept.

Column: Supplementary_Data2.xlsx-HCT116_OxavsHCT116-Gene_name
Caption: Supporting Data
Genes (112): ACADVL, ACOT1, ADIRF, AGPS, AHNAK2, AKAP12, ALDH3A1, ALDH3A2, ANXA1, ARHGAP12, ARHGAP29, ATL3, ATP5MC1, BCKDHB, BPHL, C1QBP, C8orf33, CALB2, CAV1, CAVIN1, CD55, CHMP7, CISD1, CLN5, CNBP, CRELD2, CTSZ, CYP4F11, DHRS2, DHTKD1, DLGAP4, DNAJC10, EHD2, EIF2S2, ENO2, ERP44, FASN, FDPS, FERMT1, FKBP15, FZD6, GBE1, GCLC, GGH, GLUL, GNPDA1, GNS, GRN, GSR, H2AC14, H2AC21, HADH, HIBCH, HNRNPA3, HSPA12A, HSPB1, IDH1, IDI1, IL18, INPP1, ITGA2, ITPRID2, KLHDC4, LAMP1, LAMP2, LGALS3BP, MET, MRE11, MYO1E, NAB2, NANS, NPC1, NPW, NQO1, OSGEPL1, P4HA1, PALM2AKAP2, PCBD1, PPP1R7, PTGR1, PTPRF, RPL22L1, RPL32, RPL37, RTCA, S100A4, SCARB1, SERPINB5, SERPINH1, SFN, SLC16A3, SLC25A11, SLC25A4, SLC2A1, SNCG, STOM, SUMF2, SUSD2, THEM4, TMEM205, TNFRSF6B, TPD52, TPD52L1, TRIM47, TRIM72, TUBB, TUBB4A, TXN, UPF3B, VIM, XPOT, ZC3H15
